Paper: PMC11309398 (part 1 of 5)
Source: Rummagene, which extracts columns of genes from supplementary tables. Genes are given as human symbols even where the study used another organism, and not in the table's order.

Column: pgen.1011359.s021.xlsx-Sheet1-Symbol
Genes (266): A2ML1, ABI3, ACTRT3, ADA, ADAM33, ADAMTS2, ADAMTSL1, ADAMTSL4, ADCYAP1, ALDH1A1, ALOX15B, ALOX5AP, ALPL, ANGPT1, APLN, APOBEC3F, APOBEC3G, AQP6, ARG2, ARHGAP11A, ASPM, BBC3, BMP4, BMP6, BTN3A2, C12orf75, C2orf76, C3AR1, C7, CAPN2, CARD6, CCDC160, CCDC85B, CCL2, CCR1, CCR5, CD38, CD44, CD68, CD74, CD84, CDCA3, CDKN3, CHCHD4, CHEK2, CHI3L1, CHORDC1, CHST6, CIRBP, CLEC5A, COL8A2, CRHR1, CSF1R, CSF2RA, CTSS, CXCR4, CYBB, CYTIP, DAB2, DCHS2, DDX25, DENND2D, DMAC1, DMGDH, DMRTA1, DRAXIN, DTX2, DUSP4, DYRK3, EBPL, EDA2R, EFHB, ELN, EMP3, ENDOG, ENOSF1, ENPP1, ETNPPL, FBXO5, FCGR2A, FCGR2B, FGL2, FHL3, FPR3, GAREM2, GATA2, GEM, GFAP, GFRA1, GINS1, GIPR, GLI1, GMIP, GMNC, GPER1, GPNMB, GPR34, GRN, GUCA1B, H3C6, H4C14, HACD4, HAVCR2, HCLS1, HK2, HLA-A, HLA-B, HLA-C, HLA-DOA, HLA-DPA1, HLA-DPB1, HLA-DQA1, HLA-DRA, HLA-DRB1, HMGN2, HOPX, HPGD, HSD17B1, HSD17B7, HUNK, IDH2, IER5L, IGFBP5, IGSF6, IL17RB, IP6K3, IQGAP2, IQGAP3, IRF7, ISYNA1, ITGAL, ITGAX, ITGB2, KIF22, KIF25, KLHDC9, LAPTM5, LGALS9, LILRA2, LIX1, LPA, LPAR6, LPCAT2, LTBP2, LTF, MAGIX, MATN2, MFNG, MKI67, MMP14, MMP2, MS4A7, MSR1, MTHFD2, MTTP, MYH15, NCKAP1L, NDNF, NFKBID, NLRP14, NPIPA5, NPNT, NRIP2, NUDT18, OAS1, OCA2, ODC1, OLFML3, OLR1, OPALIN, OTULINL, OXTR, PALM3, PARVG, PFKFB3, PFKP, PIK3AP1, PIK3CG, PIK3R5, PIRT, PLD4, PLK4, PLK5, PPEF1, PROM1, PTAFR, PTGS1, PTMS, PTPRC, RAB7B, RAMP3, RASAL3, RASSF9, RBM3, RBP1, RERG, RERGL, RGS20, RNF122, SAMD9, SAMSN1, SCG3, SCIN, SDS, SEMA3D, SEPTIN4, SERHL2, SERPINE1, SETD9, SFRP2, SH2D6, SHISA6, SIGLEC1, SIGLEC14, SIGLEC8, SLA, SLC15A3, SLC16A6, SLC1A2, SLC25A48, SLC25A53, SLC37A2, SLC38A2, SLC39A11, SLC43A3, SLC4A11, SLC5A3, SLC6A9, SLC7A2, SLC7A7, SLCO4C1, SMIM45, SNTG2, SPACA6, SPI1, SPP1, SPR, ST14, SVEP1, SYK, SYNM, SYPL2, TAGAP, TBX6, TFEC, TGFBI, TGIF2, THBS2, THNSL2, TLR2, TMEM119, TMEM98, TMT1B, TP53TG5, TRAF3IP3, TREM2, TRIB1, TRIM5, TSPAN11, UGT8, UHRF1, VGF, ZNF223, ZNF442, ZNF579, ZNF860

Column: pgen.1011359.s023.xlsx-Sheet1-Symbol
Genes (1078): A2ML1, AAMDC, AASS, ABCC1, ABCC4, ABCC8, ABCC9, ABHD11, ABT1, ACACA, ACADL, ACBD5, ACD, ACKR1, ACOX2, ACSS3, ADA2, ADAM11, ADAM12, ADAM15, ADAM17, ADAM9, ADAMTS13, ADAMTS4, ADAMTS6, ADARB2, ADD3, ADGRA3, ADGRL3, ADGRV1, ADHFE1, ADORA1, ADORA2B, ADSL, AGFG2, AGO1, AGO4, AGPAT5, AHCY, AHNAK, AK4, AKAP19, AKR1B1, AKTIP, ALG10, ALKBH4, ALKBH7, ALPL, AMOT, ANAPC10, ANGPT1, ANKRD10, ANKRD17, ANKRD24, ANO6, ANOS1, ANTKMT, ANTXR1, ANXA11, ANXA2, AP1M1, AP2A1, AP3B2, APAF1, APLN, APLP2, APOLD1, APPL2, AQP4, ARF5, ARFRP1, ARHGAP4, ARHGAP42, ARHGAP6, ARHGEF12, ARHGEF26, ARHGEF33, ARL6IP6, ARPP19, ARRDC3, ASAP2, ASCL1, ASIC2, ASPH, ASXL2, ATAD2B, ATAD3C, ATF3, ATF4, ATG16L2, ATP10D, ATP11A, ATP11C, ATP1A2, ATP2B4, ATP2C1, ATP6V1E2, ATPSCKMT, ATXN7L1, ATXN7L2, B2M, B3GALNT2, B3GAT2, BAIAP3, BBC3, BBS2, BCAN, BCAT2, BCL6, BIN1, BLTP1, BLTP2, BMP2K, BMPER, BMPR1A, BOD1, BPHL, BRD9, BRF1, BRINP1, BRINP3, BSCL2, BTBD1, C17orf58, C1QL1, C1orf21, C21orf91, C5, C5orf63, CA8, CAAP1, CACHD1, CACNA1A, CACNA1C, CADM1, CALD1, CALU, CARD11, CARM1, CARMIL1, CARNS1, CASC3, CATSPERT, CBX5, CC2D2A, CCBE1, CCDC170, CCDC86, CCDC9B, CCNB1, CCND2, CCNY, CCS, CD24, CD302, CD55, CD59, CDC14A, CDC42, CDH19, CDH2, CDH20, CDK10, CDK20, CDK2AP1, CDK5RAP2, CDON, CDV3, CEP250, CEP41, CEP68, CEP97, CFAP74, CHD4, CHD5, CHI3L1, CHKB, CHLSN, CHPT1, CHRD, CHRNB2, CHST10, CHST11, CHST6, CHUK, CIAO3, CINP, CIPC, CITED1, CLBA1, CLCN3, CLIC5, CLIP3, CLK1, CMBL, CMIP, CMPK1, CMTM4, CNOT12, CNP, CNTN1, CNTN4, COASY, COL24A1, COL26A1, COL5A2, COLEC12, COMMD4, COMMD7, COPB2, COPS7B, CORO7, COXFA4L2, CPE, CPSF2, CRB1, CREBL2, CRHBP, CRTAP, CSGALNACT1, CSKMT, CSPG5, CSTPP1, CTDNEP1, CTH, CTNNA2, CTNNB1, CTNND1, CTNND2, CUL4A, CYBA, CYP2U1, CYP39A1, CYSTM1, CZIB, DAPK3, DARS2, DCAF16, DCAF7, DCP1B, DDR2, DDX3X, DDX51, DDX56, DENND3, DENND4C, DENND5A, DHX38, DHX58, DKK3, DLC1, DLG5, DMGDH, DMPK, DMRTA1, DNAAF4, DNAJC10, DNAJC13, DNAJC14, DNAJC3, DOCK11, DOCK7, DOK5, DPYSL3, DSE, DTNA, DTX1, DTX2, DUSP3, DYNLL2, DYSF, DZIP1L, EBPL, EDF1, EDNRB, EFHC2, EGFL7, EGFR, EGLN1, EHBP1L1, EID2B, EIF4G1, ELAPOR2, ELAVL3, ELOB, ELOVL2, EMD, ENAH, ENDOU, ENPP3, EPS15L1, EPS8, ERAP1, ERGIC1, ERLIN2, ETFDH, EXD2, EXD3, EXOC8, EXOG, EXOSC2, EXOSC6, EXTL1, EYA1, EZH1, EZR, FA2H, FAM131A, FAM13C, FAM171B, FAM174B, FAM184A, FAM241B, FANCC, FAT1, FBXL7, FBXO2, FBXO32, FBXW2, FCRLB, FGFR1, FGFR2, FHIP2B, FHIT, FIZ1, FKBP1B, FKBP9, FLII, FLNA, FMNL1, FNBP1L, FNDC5, FOLH1, FOXN3, FREM2, FSCN1, FSD1, FSTL4, FUS, FXYD5, FXYD7, FYN, FZD1, G3BP1, GABRD, GABRG1, GALE, GALM, GALNT10, GAREM2, GASK1B, GATM, GBP3, GCFC2, GCK, GDF11, GEM, GGA2, GK5, GLI3, GLUL, GMDS, GMIP, GNA13, GNAQ, GNAZ, GNB2, GNS, GOLIM4, GOLM1, GOLM2, GOLPH3, GPATCH2L, GPBP1L1, GPCPD1, GPD2, GPR137B, GPR161, GPR173, GPR37, GPR85, GPRIN1, GPS1, GPX3, GRAMD1C, GREM1, GRIK4, GRM4, GRSF1, GSPT1, GSTZ1, GTF2F2, GTF2H4, GTF2I, GUCY1A1, GVQW3, GYG2, H4C14, HADHB, HAUS5, HDAC3, HDHD3, HDLBP, HEATR5A, HECA, HECTD3, HEG1, HEXD, HEXIM1, HGF, HGS, HGSNAT, HIPK1, HMBOX1, HMGB2, HMGN2, HNRNPAB, HOMER1, HOPX, HP1BP3, HPSE, HR, HSD17B6, HTR3B, HYI, IARS2, ICMT, ICOSLG, IER5, IFI35, IFI44, IFT43, IKZF3, IL13RA1, ILK, INF2, INSM2, INTU, INVS, IPO8, IPO9, IQCB1, IQGAP1, ISOC2, ITGA1, ITGA6, ITGAV, ITGB8, ITPKB, ITPR2, ITPRID2, ITPRIPL2, IVNS1ABP, JAM2, JMJD4, KANK2, KANSL3, KCNE3, KCNJ10, KCNJ5, KCNK10, KCNK12, KCNN3, KCNS3, KCTD3, KDM7A, KDSR, KHNYN, KIAA0319L, KIAA0513, KIAA0930, KIF13A, KIF17, KIF19, KIF1B, KIF21B, KIRREL3, KLHL2, KLHL5, KMT2C, KPNA1, KRABD5, LAMC1, LAT2, LCAT, LCORL, LDB3, LDLRAD3, LGR4, LIMA1, LMF1, LOC122526780, LOC122539214, LPIN1, LPP, LRIG1, LRP1B, LRP6, LRRC28, LRRC3B, LRRC59, LRRK1, LSAMP, LSM10, LSM8, LUC7L, LYPD6, LYPLA1, LZTFL1, MACF1, MAFF, MAMSTR, MAOB, MAP1LC3B, MAP3K5, MAPK4, MAPK8IP2, MAPK8IP3, MAST1, MAST3, MBOAT2, MCCC1, MCUR1, MDK, MED13L, MED29, MEF2D, MEGF10, MEGF9, METTL16, MEX3A, MFHAS1, MFSD1, MIB1, MLC1, MLEC, MORN1, MPP2, MPZL1, MR1, MRAS, MRPL50, MRPS14, MRPS16, MRTFA, MSANTD1, MSRB3, MTARC1, MTF1, MTFP1, MTFR1, MTIF3, MTMR11, MTMR3, MTSS2, MVK, MXI1, MYBBP1A, MYEF2, MYO10, MYO1C, MYO6, MYORG, MYRF, MYRIP, NAA10, NADK2, NANOS1, NANP, NAV2, NBPF10, NBPF9, NCAN, NCK2, NDUFB2, NEBL, NECAB3, NEK9, NEUROD1, NFASC, NFATC4, NFIB, NGEF, NHSL1, NIFK, NINJ2, NLGN3, NLRP1, NLRP2, NOCT, NOP14, NOTCH2, NPDC1, NPHP1, NPHP3, NPL, NR2F2, NRARP, NRAS, NRXN3, NSMAF, NSUN5, NTRK2, NUDT3, NUDT4, NUMB, NYAP2, ODAD3, OGA, OGFOD3, OLFM2, OPALIN, ORMDL2, ORMDL3, OS9, OSBPL11, OSBPL2, OSBPL5, OSBPL7, OSGIN1, OSGIN2, PADI2, PAICS, PAK6, PALLD, PARD3B, PARP1, PARP14, PARP4, PAXBP1, PBDC1, PBX3, PCBP3, PCDH11Y, PCDH15, PCDHGA5, PCDHGB4, PCDHGC3, PCLO, PCYT1A, PDE4DIP, PDE5A, PDGFA, PDGFC, PDGFRA, PDK1, PDLIM5, PDLIM7, PDZRN3, PEAK1, PEBP4, PELI2, PEX5L, PFKFB2, PFKFB3, PGM1, PGM5, PGP, PHACTR4, PHC1, PHF10, PHF8, PHKA1, PHYHIP, PIAS2, PICK1, PIGS, PIGX, PIK3C3, PIK3IP1, PLCB2, PLCE1, PLCG1, PLD2, PLEKHA4, PLEKHG5, PLOD1, PLOD2, PLPP7, PMM1, PMP22, PMPCA, PMVK, PNKD, PNMA3, POGK, POLA1, POLA2, POLR1C, POLR1E, POMGNT1, PON2, POU2F1, PPARA, PPDPF, PPFIA1, PPM1G, PPP1CB, PPP1CC, PPP2CB, PPP2R1A, PPP4R3B, PPP6R1, PPTC7, PRCC, PRDX2, PRELID3B, PREX1, PREX2, PRKCA, PRKD1, PRKD3, PRKG1, PRMT8, PRPF38B, PRR5, PRX, PSAT1, PSD2, PTAR1, PTCH1, PTCHD1, PTK2B, PTMS, PTP4A1, PTPDC1, PTPN13, PTPN21, PTPN5, PTPRB, PTPRZ1, PYCR2, PYCR3, PYGM, RAB29, RAB31, RAB9A, RABEP2, RACGAP1, RAD51B, RAD9A, RAE1, RAI14, RALBP1, RALGAPA2, RAP1A, RAP1GAP, RASIP1, RASL12, RASSF3, RASSF8, RAVER2, RBM25, RBM3, RC3H2, RCAN3, RCC1, RCN1, RELN, RFX4, RGMA, RGN, RGS11, RGS9BP, RHBDD1, RHOQ, RHPN1, RIDA, RIMKLB, RIN2, RINL, RIPK1, RMI2, RNASE1, RND2, RNF135, RNF182, ROBO3, ROM1, RPRD1A, RRBP1, RREB1, RRP8, RRS1, RSRP1, RTL10, RTN4RL1, RYR1, S100A10, S100PBP, S1PR3, SACK1H, SAFB2, SALL2, SALL3, SAMD14, SAMD4A, SASH1, SAT2, SBF2, SC5D, SCAI, SCML2, SCN8A, SCRN1, SCRN2, SDC2, SDHAF2, SDHC, SEC14L5, SEC61G, SEL1L3, SENP2, SEPHS1, SEPTIN11, SERHL2, SESN3, SETD9, SGSH, SH2D3C, SHARPIN, SHC4, SHLD2, SHROOM3, SIDT2, SIGLEC8, SIRAL2, SIRT6, SLC12A5, SLC18B1, SLC1A3, SLC22A15, SLC25A22, SLC25A30, SLC2A11, SLC30A1, SLC30A3, SLC35E3, SLC39A12, SLC39A6, SLC39A7, SLC41A1, SLC41A3, SLC45A1, SLC4A4, SLC52A2, SLC5A3, SLC6A17, SLC6A7, SLC7A2, SLC9A1, SLC9D1, SMARCA1, SMARCB1, SMC1A, SMOX, SNAP29, SNAPC1, SNAPC4, SNN, SNRK, SNRNP48, SNTB2, SNX11, SNX33, SNX5, SORBS2, SORCS1, SORCS3, SORD, SOX12, SOX15, SOX21, SOX5, SOX6, SPAG9, SPARC, SPECC1, SPG21, SPICE1, SPINDOC, SPIRE1, SPON1, SPON2, SPRED3, SPTBN4, SRA1, SRM, SRRM4, SRSF1, SRSF6, SSC5D, SSH3, ST7, STARD7, STAT2, STK17A, STK32A, STK4, STOX1, STRADB, STT3A, STT3B, STX2, SULT1A1, SVIL, SYMPK, SYN3, SYNCRIP, SYNGAP1, SYNGR2, SYNM, TAFAZZIN, TAGLN2, TANC1, TATDN3, TBC1D10B, TBC1D14, TBCE, TBL1X, TCEA2, TCF25, TDG, TDRD7, TEAD2, TECPR1, TEX2, TFDP2, TGFB2, THSD7A, TIGD5, TIMELESS, TIMM10, TIMMDC1, TLE1, TLN1, TM7SF2, TMED5, TMEM143, TMEM144, TMEM151A, TMEM167A, TMEM169, TMEM220, TMEM245, TMEM258, TMEM260, TMEM263, TMEM41B, TMEM47, TMEM50A, TMEM59L, TMEM98, TMOD2, TMTC4, TMX1, TNC, TNFAIP2, TNKS2, TNS1, TOGARAM2, TRA2A, TRAPPC4, TRIL, TRIM17, TRIM3, TRIM4, TRIM44, TRIM59, TRIM8, TRMT10C, TRPM3, TRPV2, TSC1, TSC22D1, TSC22D3, TSEN34, TSPAN12, TSPAN15, TSPAN3, TSPOAP1, TTL, TTLL7, TTYH2, TUBGCP6, TUT1, TWSG1, TXNDC17, TXNIP, TXNL4B, UBAP1, UBE2O, UBR5, UBXN2B, UEVLD, UFD1, UGDH, UHMK1, UNC13B, USH2A, USP24, USP40, USP46, UST, UTRN, VAV2, VAV3, VEZF1, VILL, VPS45, VPS9D1, VTI1B, VWF, WBP1L, WDFY2, WDFY3, WDR18, WDR49, WDR74, WDSUB1, WSB2, WSCD1, WWC1, WWC3, WWTR1, XPA, XPC, XPO1, XRRA1, YES1, YIPF1, YKT6, YY1, ZBTB14, ZBTB40, ZBTB5, ZC3HC1, ZDHHC2, ZDHHC6, ZFAND4, ZFC3H1, ZFP91, ZFPL1, ZFR, ZFYVE26, ZHX1, ZKSCAN1, ZMAT3, ZMPSTE24, ZNF106, ZNF112, ZNF275, ZNF285, ZNF286A, ZNF317, ZNF35, ZNF382, ZNF410, ZNF449, ZNF467, ZNF493, ZNF506, ZNF514, ZNF526, ZNF546, ZNF561, ZNF579, ZNF589, ZNF594, ZNF607, ZNF641, ZNF672, ZNF708, ZNF738, ZNF813, ZNHIT6, ZSCAN21, ZSCAN29

Column: pgen.1011359.s026.xlsx-Sheet1-Symbol
Genes (1644): A2M, A2ML1, AAGAB, AAK1, ABCA5, ABCC10, ABCC2, ABCC3, ABHD15, ABI3, ABO, ACAN, ACBD7, ACP1, ACTA2, ACTN2, ACTR2, ADA2, ADAM12, ADAM28, ADAM33, ADAM9, ADAMTS17, ADCY4, ADCYAP1, ADGRA1, ADGRE2, ADORA3, AEBP1, AEN, AFG3L2, AGBL1, AGBL4, AGK, AGL, AHDC1, AHNAK, AIF1L, AIG1, AKAP19, AKAP8L, AKIRIN2, AKR1C2, ALDH1A1, ALDH5A1, ALDOA, ALDOC, ALG14, ALOX5AP, AMER2, AMIGO2, ANGEL1, ANGPT1, ANGPTL2, ANKMY2, ANKRD13B, ANKRD18A, ANKRD18B, ANKRD20A1, ANKRD30BL, ANKRD42, ANKRD45, ANKRD7, ANKRD9, ANKS1B, ANLN, ANO5, ANO6, ANP32B, ANXA3, ANXA4, ANXA5, AP3B1, APBB1IP, APLN, APLNR, APLP2, APOD, APOL1, APOO, ARF5, ARHGAP11A, ARHGAP15, ARHGAP23, ARHGAP24, ARHGAP27, ARHGAP30, ARHGAP42, ARHGEF40, ARHGEF9, ARID1A, ARID2, ARID3A, ARL1, ARL5A, ARL6, ARL6IP1, ARL8B, ARMC2, ARMH4, ARPP19, ARRDC2, ARRDC4, ARSB, ASB2, ASB4, ASF1A, ASMTL, ASNS, ASNSD1, ASTN1, ATAD2B, ATAD3C, ATCAY, ATF6B, ATF7-NPFF, ATG16L2, ATG9B, ATL1, ATM, ATP1A1, ATP2B1, ATP2B2, ATP5F1A, ATP5F1B, ATP5MJ, ATP5MK, ATP5PD, ATP6V1A, ATP6V1B2, ATP6V1D, ATP6V1G2, ATP6V1H, ATP8B1, ATRNL1, AZGP1, B2M, B3GALNT2, B3GALT1, B3GAT2, B4GALT6, BABAM2, BACH1, BAZ1A, BBIP1, BBS4, BCKDHB, BCL6B, BDKRB2, BEX2, BEX3, BEX4, BEX5, BGN, BHMT2, BIN3, BLID, BLNK, BNC2, BNIP3, BORCS5, BPGM, BRD1, BRD8, BTBD10, BTBD9, BTG3, BTN3A2, C10orf88, C11orf87, C12orf60, C17orf67, C18orf54, C1orf74, C20orf203, C2orf42, C2orf80, C3, C3orf38, C3orf80, C4A, C4B, C8orf48, C9orf72, CA10, CA2, CABP1, CACNA1G, CACNA2D1, CADM2, CADPS2, CALM2, CALM3, CALY, CAMK1G, CAMK2A, CAMTA2, CAP2, CAPG, CAPN2, CAPN3, CAPNS1, CARD8, CARTPT, CASC3, CAVIN1, CBLN4, CBR3, CC2D2B, CCDC141, CCDC158, CCDC160, CCDC169, CCDC18, CCDC24, CCDC40, CCDC88B, CCDC88C, CCDC9B, CCNE2, CCP110, CCSER1, CCT6B, CCT7, CD200, CD22, CD34, CD37, CD4, CD44, CD58, CD74, CD82, CD83, CD84, CD99L2, CDC14A, CDC42, CDCA5, CDH10, CDH18, CDH19, CDH26, CDK18, CDK2, CDK2AP1, CDK6, CDK7, CDON, CDS1, CDYL2, CEBPA, CELF6, CEMIP, CEP89, CERKL, CERS2, CERS4, CFAP47, CFI, CHCHD3, CHD1, CHD4, CHD7, CHEK2, CHFR, CHGB, CHI3L1, CHI3L2, CHMP1B, CHMP2A, CHMP6, CHN1, CHST12, CHST14, CHST6, CHUK, CIAO3, CIC, CIITA, CIRBP, CIT, CITED2, CLCA4, CLDN11, CLEC2L, CLEC5A, CLGN, CLIC1, CLIP3, CLMN, CLN8, CLSTN1, CLSTN3, CLUH, CLYBL, CMTM3, CNDP1, CNTN4, CNTNAP2, COBL, COL14A1, COL25A1, COL27A1, COL6A2, COLEC12, COLGALT1, COMMD7, COPG1, COPS4, COPS7A, COPS8, COQ2, COX18, COX7A2L, CPLX1, CPLX2, CPM, CPNE1, CPNE2, CPNE5, CPT1C, CRACDL, CRB2, CRBN, CREB3L1, CREB3L2, CREG2, CRISPLD1, CRTAP, CRTC2, CRX, CRY2, CRYBG1, CRYBG3, CRYM, CS, CSF1, CSF2RA, CSKMT, CSRNP3, CSRP1, CSTPP1, CTH, CTXN3, CUBN, CUEDC1, CXCR4, CYB5R4, CYBA, CYBB, CYCS, CYP7B1, CYTH1, CYTIP, DAB2, DACH1, DAPK1, DBNDD2, DBT, DCC, DCDC2, DCHS2, DCN, DDAH1, DDR1, DDX25, DDX39A, DDX54, DDX60, DDX60L, DECR1, DEK, DENND11, DENND2C, DENND5A, DGKB, DGKI, DHFR, DHRS11, DHRS4L2, DIABLO, DIPK2B, DIRAS1, DISC1, DLC1, DLEU7, DLG3, DMAC1, DMKN, DNAH11, DNAH12, DNAH9, DNAI4, DNAJC22, DNAJC27, DNM1L, DNMT1, DOCK2, DOCK5, DOCK7, DOCK8, DOK1, DPH6, DPP6, DPP8, DPP9, DPY19L3, DPYSL3, DRAXIN, DRC1, DRG1, DSE, DSG2, DST, DTNB, DTX3L, DUS4L, DUSP11, DUSP4, DYNC1LI2, DYNC2LI1, DYNLT3, DYNLT5, DYRK3, EAPP, EBF1, ECM2, EDA2R, EEF1A2, EEIG1, EFHB, EFL1, EFR3B, EIF1B, EIF4A2, EIF4E, EIF4H, EIF5A2, ELAC1, ELAC2, ELAVL4, ELF1, ELF4, ELFN2, ELK3, ELOC, EMC1, EMC3, EMILIN2, EMP3, ENG, ENO2, ENOPH1, ENPP2, ENPP5, ENTPD3, EOGT, EPB41L3, EPB41L5, EPCIP, EPHX4, EPS15L1, ERBIN, ERG, ERH, ERMAP, ESAM, ESCO2, ESYT2, ETNPPL, ETS2, EVI2A, EVI2B, EXOSC7, EZR, F8, FAABTP, FAAH, FAIM2, FAM111A, FAM133A, FAM162A, FAM199X, FAM222A, FAM241B, FAM81A, FANCB, FANCI, FARP1, FBLN7, FBXL17, FBXL2, FBXO21, FBXO28, FBXO3, FBXW7, FCGBP, FCGR2A, FCGR2B, FCGRT, FCHO1, FER1L5, FGD3, FGR, FHL1, FKBP14, FKTN, FLI1, FLT3, FMN1, FMNL2, FMNL3, FOCAD, FOS, FOXO4, FREM2, FREM3, FRK, FRMD4B, FRMPD2, FRYL, FRZB, FUBP1, FUNDC1, FUT2, FXYD5, FXYD7, FYB1, FZD5, FZD7, FZD8, G2E3, GABARAP, GABARAPL1, GABARAPL2, GABRA1, GABRB2, GAD1, GAD2, GALNT17, GALNT6, GALR1, GAP43, GAREM2, GBP2, GBP3, GCNT1, GDF11, GDI1, GDPD2, GEM, GET1, GFAP, GFM2, GFRA1, GFRA2, GGH, GGT5, GHITM, GHR, GIMAP5, GIMAP8, GIPC2, GJB6, GLIPR2, GLRA2, GLRA3, GLRB, GLS2, GLT8D2, GLTP, GLUD1, GNA12, GNA14, GNB4, GNB5, GNG3, GOLT1B, GPHRB, GPM6A, GPNMB, GPR137C, GPR19, GPR22, GPR26, GPR34, GPR37, GPR65, GPRASP2, GPS2, GRB14, GREM1, GRIA3, GRIK1, GRIK4, GSR, GSTA4, GSTM3, GSTM4, GSTT2B, GTF2E1, GTF2F1, GTF2H5, GYPC, GYS1, HABP4, HAVCR2, HCLS1, HCN1, HDAC7, HECTD3, HECW1, HEG1, HELB, HERC2, HERC5, HEXA, HEXD, HGF, HGH1, HIGD1A, HIP1, HIPK2, HLA-DMA, HLA-DMB, HLA-DOA, HLA-DPA1, HLA-DPB1, HLA-DRA, HMBOX1, HMCN1, HMG20B, HMGB2, HMGB3, HMGN2, HMOX1, HNRNPH2, HOMER1, HOOK2, HOPX, HP1BP3, HPCA, HPF1, HPGDS, HPRT1, HPSE, HS6ST3, HSD17B1, HTR2A, HTR3B, HTR4, HVCN1, IARS1, ICA1, ICAM1, ID3, ID4, IDH2, IFI16, IFI35, IFI6, IFIH1, IFNLR1, IFRD2, IFT27, IGF2, IGF2R, IGFBP5, IGSF3, IGSF6, IKZF1, IL10RA, IL13RA1, IL16, IL17RB, IL18, IL18R1, INA, INHBB, INPP5D, INSR, IPCEF1, IQCH, IQGAP1, IQUB, IRAK2, IRF1, ISCU, ISLR2, ISYNA1, ITGAL, ITGAX, ITGB1, ITGB2, ITPKB, ITPR3, ITPRIPL2, IVNS1ABP, JAKMIP1, JAKMIP3, JPH1, KALRN, KANK2, KATNBL1, KCNB1, KCNB2, KCNC2, KCNE3, KCNJ2, KCNMB3, KCNN2, KCNN3, KCNQ3, KCNT1, KCNV1, KDM6B, KHDRBS1, KHDRBS3, KIAA0319, KIAA1755, KIF13A, KIF13B, KIF17, KIF2A, KIF5B, KIF6, KIFC3, KITLG, KLHL24, KLHL3, KLHL5, KLHL6, KLK6, KLK7, KMT2D, KNL1, KRABD5, KRAS, KRT222, KYAT3, LAIR1, LAMB1, LAMP2, LAMTOR3, LAMTOR5, LANCL1, LANCL2, LANCL3, LAPTM4B, LAPTM5, LARP7, LAT2, LAYN, LBHD1, LCAT, LCOR, LDAH, LDB2, LDLRAD3, LDLRAP1, LEMD3, LETMD1, LGALS9, LHFPL2, LILRA2, LIN7A, LIPH, LMBRD2, LNX1, LONP2, LONRF1, LPA, LPAR1, LPAR6, LPCAT2, LPIN2, LPL, LRIG1, LRMDA, LRRC1, LRRC40, LRRC49, LRRC55, LRRC63, LRRC70, LRRC8B, LSMEM1, LSS, LTBP2, LURAP1L, LYN, LYRM1, LYRM7, LYRM9, LYZ, MAGED1, MAMDC4, MAN1B1, MAN2A1, MAP1LC3B, MAP3K1, MAP3K2, MAP3K9, MAP4K4, MAPK6, MAPKAPK2, MAPKAPK5, MAPRE1, MARCHF8, MARK1, MAST1, MAT2B, MBOAT2, MBTPS2, MCM7, MCM9, MDGA1, MDH1, MDH1B, MDH2, ME1, ME3, MECOM, MED6, MEGF10, MEMO1, MEST, MET, METTL18, METTL25, MFSD2A, MGAT4C, MICAL3, MICALL1, MICALL2, MID1, MID1IP1, MIDEAS, MIGA1, MILR1, MINDY1, MINDY3, MIS12, MITF, MKNK2, MLIP, MMP2, MMP28, MOB4, MPC2, MPP1, MPPED2, MROH8, MRPL13, MRPL22, MRPL30, MRPS10, MRPS28, MRPS30, MS4A14, MS4A6A, MS4A7, MSANTD2, MSH6, MSR1, MSS51, MTBP, MTF2, MTMR14, MTPN, MTSS1, MVB12A, MYCL, MYEF2, MYH15, MYLIP, MYO15B, MYO18A, MYO1C, MYO1F, MYO5B, MYO9B, MYOT, MYRF, MYSM1, MZF1, MZT1, NABP1, NALF2, NAP1L2, NAP1L5, NARS1, NAV1, NAV2, NCALD, NCBP1, NCBP3, NCKAP1L, NDE1, NDFIP1, NDST3, NDUFA5, NDUFAF4, NDUFB3, NDUFB5, NDUFS1, NDUFS4, NDUFV2, NECAB1, NEDD8, NEFL, NELL1, NES, NETO1, NEUROD6, NFASC, NFATC4, NFIC, NFKB1, NFKB2, NGEF, NIPAL2, NIPSNAP3B, NKAIN3, NKD1, NKIRAS1, NKX6-2, NLK, NMNAT2, NNT, NOL6, NOMO2, NOS2, NOTCH4, NPC2, NPFFR1, NPIPA5, NPIPB11, NPIPB3, NPNT, NPTN, NPTX2, NPY2R, NR4A2, NRIP2, NRN1, NRP2, NRSN1, NRXN1, NRXN3, NSG1, NSRP1, NSUN2, NTN4, NTPCR, NUDT12, NUDT2, NUDT21, NUDT7, NUP58, NWD1, NYNRIN, OAS1, OAS3, OAT, OGA, OGFOD2, OGFRL1, OGN, OLFM3, OLFML3, OLIG1, OLR1, ONECUT2, OPRD1, OPRK1, OR2G6, ORAI2, OSBPL8, OSGIN2, OTOGL, OTUD5, OVGP1, OXTR, P2RX4, P2RX7, P2RY14, PACSIN1, PADI2, PAK1, PAK3, PAM, PANK1, PAPPA2, PARM1, PARP9, PARVG, PCDH8, PCDHGA12, PCDHGC5, PCMT1, PCP4, PCP4L1, PCSK1, PCSK6, PCTP, PDCD5, PDE10A, PDE4DIP, PDE5A, PDLIM7, PDP1, PDPN, PDYN, PEBP1, PELI1, PELI2, PEX11B, PEX3, PEX7, PFAS, PFDN1, PFKFB3, PFN2, PGAM1, PGK1, PGR, PHF14, PHF7, PHLDA3, PHLPP1, PHYH, PHYHD1, PHYKPL, PIAS2, PIAS4, PID1, PIEZO2, PIGM, PIGT, PIK3C2B, PIK3CG, PINLYP, PIP5K1B, PIRT, PITHD1, PJA2, PKIA, PKM, PLAA, PLAAT4, PLAG1, PLCB3, PLCD4, PLCE1, PLCG2, PLCH1, PLCL1, PLCXD1, PLD1, PLEK, PLEKHB2, PLEKHM1, PLIN4, PLIN5, PLP1, PLPP2, PLPP5, PLPPR4, PLPPR5, PLXDC2, PLXNB1, PLXNB3, PLXNC1, PLXND1, PNMA2, PNMA3, PNMA8C, POFUT1, POFUT4, POGK, POLA1, POLD2, POLDIP3, POLR2J2, POLR2K, POP1, POU2AF3, POU3F2, POU3F4, PPEF1, PPFIBP2, PPM1K, PPM1L, PPP2CA, PPP2R1A, PPP2R3C, PRAG1, PRDM6, PRELP, PREP, PREX1, PRIMA1, PRIMPOL, PRKACA, PRKAR1B, PRKCE, PRKCG, PRKG1, PRKG2, PRLR, PRMT8, PROM1, PRPF19, PRPF4, PRRX1, PRSS23, PRX, PRXL2A, PSD2, PSKH1, PSMA1, PSMA6, PSMB1, PSMD1, PSMD10, PTAFR, PTBP1, PTGIS, PTGS1, PTMA, PTPN18, PTPN3, PTPN6, PTPRC, PTPRO, PVALB, PWWP2A, PXK, PYCR3, PYGM, QDPR, QPRT, QSER1, RAB3A, RAB4A, RAB6D, RABEPK, RAD51AP1, RAD54B, RAG1, RAI14, RALGAPA2, RANBP17, RAPGEF4, RARRES2, RASA4B, RASGRF1, RASGRP3, RASL12, RASSF3, RBBP8, RBCK1, RBFOX1, RBFOX2, RBM11, RBM17, RBM23, RBM3, RBM47, RCAN3, RCC2, RDH14, RELA, RENBP, RERG, REXO2, RFX3, RFX5, RGS10, RGS4, RGS7, RHOJ, RHOQ, RIDA, RIGI, RIMS1, RLIG1, RMDN3, RNASEK, RNF128, RNF130, RNF170, RNF175, RNF213, ROBO2, ROBO4, ROM1, RORB, RPH3A, RPS6KA1, RPS6KA4, RRAGB, RREB1, RRM1, RRP8, RRS1, RSPO2, RTF1, RTKN2, RTL8C, RTN1, RTN4, RUNDC3B, RUNX2, RXRG, S100A13, S100A6, S1PR5, SALL2, SAMD4A, SAMD9, SAMSN1, SARS1, SASH3, SATB2, SCAI, SCG2, SCG3, SCIN, SCML1, SCN2B, SCOC, SDHAF4, SDS, SEC61A1, SELENOF, SELENOI, SELENOP, SELPLG, SEMA3C, SEMA3D, SEMA7A, SEPTIN10, SERHL2, SERP1, SERPINE1, SERPINE2, SERTAD3, SERTM1, SETX, SFT2D2, SGTB, SH2B3, SH3BGRL2, SH3D19, SH3PXD2B, SH3RF2, SH3TC2, SHB, SHC3, SHISA6, SHKBP1, SHLD2, SHROOM2, SHROOM4, SIGLEC8, SIRAL2, SIRT1, SIRT7, SKI, SLA, SLAIN1, SLBP, SLC12A1, SLC12A4, SLC14A1, SLC15A3, SLC16A14, SLC16A6, SLC19A2, SLC19A3, SLC1A2, SLC25A15, SLC25A26, SLC25A29, SLC25A3, SLC25A40, SLC25A43, SLC25A48, SLC26A6, SLC30A7, SLC35A1, SLC36A1, SLC37A2, SLC38A2, SLC39A11, SLC3A1, SLC43A3, SLC44A1, SLC44A5, SLC45A3, SLC45A4, SLC4A1AP, SLC4A2, SLC5A11, SLC5A3, SLC67A2, SLC6A17, SLC6A4, SLC6A9, SLC7A2, SLC8A3, SLCO3A1, SMAD9, SMC1A, SMC3, SMG5, SMIM10L2A, SMIM10L2B, SMIM14, SMIM17, SMIM19, SMS, SMTN, SNAI2, SNAP25, SNRPD3, SNRPN, SNTG2, SNX1, SNX10, SNX21, SNX9, SOCS6, SORCS1, SOS1, SOSTDC1, SOWAHB, SOWAHC, SOX10, SP1, SPACA6, SPARCL1, SPATA13, SPI1, SPICE1, SPINT2, SPMIP4, SPN, SPON1, SPOP, SPOUT1, SPP1, SPRED2, SPRYD7, SPSB1, SPTSSB, SRCAP, SRGAP1, SRGAP2, SRI, SRP54, SRP9, SRPX2, SRRT, SSC5D, SSH1, SSH3, ST18, ST3GAL4, ST6GAL2, ST6GALNAC5, ST8SIA3, STAG1, STAG2, STAT4, STEAP3, STEAP4, STIM2, STK10, STK17B, STK32A, STON1-GTF2A1L, STRBP, STX1A, STX1B, STX4, STXBP6, STYK1, SUFU, SULT1A1, SULT4A1, SUMO1, SUPV3L1, SURF1, SUSD4, SUSD5, SVOP, SYK, SYNDIG1L, SYNM, SYP, SYS1, SYT5, SYT6, SYTL2, TAB2, TAF9, TAF9B, TAFA1, TAGAP, TAMALIN, TANC1, TARBP1, TASP1, TBC1D19, TBCA, TBL1X, TBX18, TCEAL8, TCEANC2, TCF12, TCF7, TCOF1, TCP11L2, TDO2, TDRP, TENT5A, TESPA1, TET2, TEX264, TF, TFEB, TFEC, TGFBI, TGFBR1, TGM1, THAP6, THBS2, THOC7, THRB, TICAM1, TIMELESS, TIMM23B, TINCR, TIPRL, TJAP1, TJP2, TKFC, TLCD2, TLN1, TLN2, TLR1, TLR10, TLR6, TMA7, TMCC3, TMED8, TMEM117, TMEM119, TMEM126B, TMEM140, TMEM17, TMEM178A, TMEM235, TMEM254, TMEM255A, TMEM273, TMEM33, TMEM63A, TMEM67, TMEM79, TMEM80, TMEM98, TMPRSS5, TMTC2, TNC, TNFAIP2, TOMM20, TOP3B, TOX, TP53INP1, TPI1, TPRN, TRIM22, TRIM23, TRIM38, TRIM47, TRIM54, TRIM56, TRIM62, TRIM65, TRIM66, TRIOBP, TRIP10, TRMT9B, TRO, TRPC1, TRPC4, TRPM2, TRPV3, TRRAP, TRUB1, TSC22D1, TSFM, TSPAN11, TSPAN7, TSPYL4, TTBK2, TTC31, TTC34, TTC39B, TTC39C, TTC9, TTLL4, TTLL7, TTYH3, TUBB2B, TUBB3, TUBB6, TUFM, TUSC3, TVP23C-CDRT4, TXLNB, TYROBP, UBA7, UBE2D1, UBE2E1, UBTD2, UBXN10, UCP2, UGDH, UGT8, UHRF1, UNC5B, UNC79, UNK, UPP1, UQCRH, USP42, USP49, USP53, USP54, UTRN, UXS1, VAMP1, VAMP4, VASH1, VBP1, VCAN, VDAC3, VEZF1, VMA21, VPS33B, VPS36, VPS39, VRK2, VSIG10L, VTA1, VWA7, VWC2, WAS, WASF1, WBP1L, WDFY2, WDFY4, WDHD1, WDR43, WDR48, WDR5B, WDR73, WEE1, WIPF3, WWTR1, XAF1, XKR8, XPO4, YARS1, YKT6, YPEL4, ZBBX, ZBED4, ZBTB1, ZBTB35, ZBTB37, ZBTB40, ZC2HC1A, ZCWPW1, ZDHHC17, ZDHHC21, ZDHHC23, ZEB2, ZFAND5, ZFHX3, ZFP36L2, ZFP37, ZFP90, ZIC1, ZNF124, ZNF202, ZNF266, ZNF276, ZNF300, ZNF316, ZNF345, ZNF365, ZNF385B, ZNF385D, ZNF423, ZNF441, ZNF442, ZNF449, ZNF521, ZNF540, ZNF546, ZNF576, ZNF577, ZNF587, ZNF615, ZNF626, ZNF652, ZNF692, ZNF696, ZNF704, ZNF714, ZNF730, ZNF766, ZNF792, ZNF793, ZNF813, ZNF814, ZNF816, ZNFX1, ZNHIT6, ZRANB3, ZSCAN18, ZSCAN2, ZSCAN20, ZSCAN22, ZSWIM7, ZSWIM8, ZXDB
